Source: Rummagene, which extracts columns of genes from supplementary tables. Genes are given as human symbols even where the study used another organism, and not in the table's order.

Genes (958): AAMDC, ABCA5, ABCB5, ABCC1, ABHD14B, ABHD4, ABTB1, ACADS, ACAT2, ACP5, ACSF2, ACSL3, ACSS2, ADAM10, ADAM12, ADAMTS18, ADM, ADPRHL1, ADPRM, ADSS1, AFF3, AGAP2, AHNAK2, AK4, ALDH2, ALDH7A1, ALDOC, AMOT, AMPD3, ANAPC16, ANKDD1A, ANKRD37, ANKZF1, ANO7, ANXA5, APBB3, APLN, APOD, APOE, APOLD1, ARFGAP1, ARFGEF3, ARFIP2, ARHGAP4, ARHGEF17, ARLN, ARRDC2, ARRDC4, ASIC1, ASIP, ASPH, ASRGL1, ATG10, ATG16L2, ATP11A, ATP6AP1, ATP6V0A1, ATP6V0D1, ATP7A, ATP8B3, AZIN2, B4GALNT4, B4GALT7, BAAT, BBC3, BBS2, BCAN, BCDIN3D, BCL6, BCLAF3, BEND5, BEST1, BFSP1, BFSP2, BHLHE40, BHLHE41, BIRC7, BKGD, BLOC1S1, BMAL1, BMF, BNIP3, BNIP3L, BPHL, BSDC1, BTBD19, BTG1, BTN2A2, BTNL9, C11orf68, C11orf71, C12orf57, C14orf132, C16orf86, C16orf89, C21orf91, C2orf72, C2orf81, C8orf58, C8orf82, CA5B, CA9, CACFD1, CALCOCO1, CALCR, CAPG, CAPN3, CAPN5, CASP9, CBFA2T3, CBX5, CBX7, CCDC136, CCDC171, CCDC28A, CCN5, CCND1, CCNG2, CCT6B, CD109, CD59, CDH19, CDIP1, CDK19, CDK5R1, CEACAM1, CEP112, CEP131, CEP68, CFAP20DC, CFAP61, CFAP96, CGNL1, CHAC1, CHCHD6, CHPF, CHRDL2, CIITA, CLCN6, CLCN7, CLDN14, CLDN15, CLK1, CNFN, CNPPD1, COL9A1, COMT, COQ8A, COXFA4L2, CPA4, CPEB4, CPNE5, CREB3L4, CREBRF, CRTAC1, CRYAB, CRYL1, CRYM, CSPG5, CSTB, CTSD, CTSF, CTSS, CTSV, CUBN, CYB5D2, CYGB, CYLD, CYP19A1, CYP27A1, D2HGDH, DAAM1, DACT3, DARS1, DCAF6, DCT, DCTN6, DDHD2, DDIT4, DDT, DDX25, DDX41, DENND2D, DEPTOR, DEXI, DHCR24, DHCR7, DHRS1, DHRS11, DHRS13, DHRS2, DHX40, DIPK1A, DIPK1B, DIPK1C, DIPK2A, DLX4, DNAJB2, DNAJC22, DNAJC25, DNASE1, DNASE1L1, DNASE2, DNPH1, DOK3, DPH6, DPYSL2, DPYSL4, DRC5, DRC9, DTNA, DTX4, DUSP23, DUSP9, DYNLT3, DYNLT4, E2F7, EEF1A1, EFNA3, EFR3B, EGLN1, EGR1, EHD2, EIF1AD, EIF4B, ELF1, EMP1, ENO1, ENO2, EPG5, EPHA2, EPHB3, EPOP, EPOR, EPS15, EPS8L2, ERFE, ERG28, ERO1A, ESCO1, ESPN, ESRP1, ETV3, EVI5L, F11R, FABP7, FAHD2A, FAM117B, FAM13B, FAM162A, FAM167B, FAM180B, FAM216A, FAM227B, FAM228B, FAM76B, FARP2, FAXDC2, FBXL16, FBXL20, FBXL7, FBXO2, FBXO25, FBXO32, FBXO46, FBXW4, FBXW9, FCGRT, FCRLA, FDFT1, FEZ1, FGFBP2, FHL2, FKBP9, FLNB, FLYWCH1, FMN2, FN1, FNDC10, FNIP2, FOSL2, FOXD1, FOXN3, FOXO6, FRAT1, FRMD8, FSTL5, FYN, FZD6, GAA, GAB2, GABARAPL2, GABRA3, GAD1, GADD45B, GALNT3, GAPDH, GAPDHS, GBE1, GDF15, GDPD5, GLMP, GLUL, GM2A, GNAS, GNE, GNPTG, GOLGA8A, GPC5, GPI, GPR146, GPR153, GPR157, GPR176, GPR85, GPSM3, GRAP, GRK3, GRN, GSN, GSTA4, GSTZ1, GUK1, GXYLT2, GYG2, GYS1, H1-2, H2AC25, H2AC6, H2BC21, H2BC5, H3C6, H6PD, HADHB, HAGH, HAGHL, HAS2, HBP1, HDAC11, HDAC5, HDHD5, HELZ2, HERC3, HES1, HEXA, HEXIM1, HILPDA, HK1, HK2, HKDC1, HLA-A, HLA-B, HLA-C, HLA-E, HLA-G, HMGCL, HMGCR, HMGCS1, HOMEZ, HOXA13, HOXD1, HP1BP3, HPCAL4, HPDL, HPRT1, HR, HSD11B1L, HSD17B14, HSD17B7, HSPA12A, HSPG2, HTR2C, HTRA1, IDH1, IDH2, IDH3G, IDI1, IER3, IFI27L2, IFI6, IFIT3, IFITM3, IFT70A, IFT81, IGBP1, IGF1R, IGFBP5, IGSF11, IKZF2, IL17D, IL1RAP, IL21R, IL6ST, INAFM2, ING4, INHA, INHBE, INSIG1, INSIG2, INSR, IQSEC2, IRAK4, ISG20, ITM2B, JAG2, JARID2, JMJD6, JMY, JUN, JUND, KCNAB2, KCNIP2, KCNJ4, KCTD11, KDM3A, KDM4B, KDM4C, KDM5B, KIF1A, KIF25, KIF3C, KLC4, KLF10, KLHL24, KLHL6, KRABD3, KREMEN2, KRT81, KRTAP19-1, LAMTOR5, LARP6, LDB3, LDHA, LDLR, LEPROTL1, LGALS1, LGALS3, LGI3, LHPP, LIMS2, LMLN, LNPK, LOXL1, LRAT, LRRC23, LRRC39, LRRN4CL, LSS, LYRM9, LZTFL1, LZTS2, MAFB, MAFF, MAGED2, MAL, MAN1B1, MAP2K1, MAP7D2, MAPK3, MAST1, MBP, MBTD1, ME1, MEIS3, MET, MFGE8, MGAT1, MGP, MGST3, MIB1, MICAL1, MIDEAS, MINDY2, MKRN1, MLANA, MLLT3, MLPH, MMP24OS, MNX1, MOAP1, MOSPD1, MPI, MPV17, MR1, MS4A15, MSMO1, MSRB2, MST1, MT-CYB, MT-ND4, MTHFR, MTURN, MUC1, MVD, MVK, MXD4, MXI1, MXRA7, MYEOV, MYH10, MYO1D, MYO1E, MYO1F, MYO9B, MYOM2, MYSM1, NAGLU, NARF, NAT16, NATD1, NBL1, NBR1, NCAM1, NCDN, NCKIPSD, NDRG1, NDUFB7, NEK7, NFIL3, NFKBIZ, NHSL3, NIPSNAP1, NLGN4X, NLRX1, NMRK2, NOP53, NOTCH3, NOX5, NPAS2, NPC2, NR4A1, NR5A2, NRAP, NRBP2, NREP, NRG3, NRN1, NSG1, NT5C, NT5DC1, NUDT14, NUDT18, NUDT8, NUPR1, NXPH4, OBSL1, OCA2, OCEL1, ODAD4, OLFM1, OPRL1, OPTN, OR7A5, ORAI3, OS9, OSBPL10, OST4, P2RX7, P2RY11, P4HA1, P4HA2, PAK3, PAM, PAQR6, PAQR8, PARN, PARVB, PBLD, PBXIP1, PCCA, PCK2, PCMTD2, PCSK9, PCYT2, PDCD4, PDE2A, PDE4DIP, PDE9A, PDK1, PDK3, PDLIM1, PDZD4, PERM1, PEX11A, PEX39, PFKFB2, PFKFB3, PFKFB4, PFKL, PFKP, PGAM1, PGGHG, PGK1, PGM1, PGPEP1, PGRMC2, PHF21A, PIANP, PIGS, PIGZ, PIK3C3, PIK3IP1, PIK3R3, PIM1, PINK1, PIP4K2A, PKD1, PKHD1, PKIA, PKLR, PKM, PLA1A, PLAAT1, PLCL1, PLCXD1, PLEKHA2, PLEKHB1, PLEKHH1, PLEKHM3, PLOD1, PLOD2, PLXNA2, PLXNB2, PMEL, PNLIPRP3, PNMA6A, PNPLA3, PNRC1, PODN, POFUT4, POU3F3, PPDPF, PPFIA4, PPM1H, PPM1N, PPME1, PPP1R13L, PPP1R3E, PRCD, PRDM7, PRDX2, PRDX5, PRELID2, PRELP, PRKAR1B, PRKCA, PRKCH, PRKCSH, PROS1, PRPSAP2, PSAP, PTCH1, PTCRA, PTEN, PTGES, PTK2B, PTP4A3, PTPRM, PTPRR, PTPRU, PYGB, QDPR, QPRT, R3HCC1L, RAB17, RAB20, RAB27A, RAB3A, RAB5B, RAMAC, RANBP10, RASD2, RASGRP3, RASSF2, RBM3, RDH8, REEP6, RFX2, RFX4, RGS1, RGS10, RGS12, RGS2, RGS20, RGS3, RHBDD2, RHEBL1, RHOQ, RIMKLA, RIPK4, RLBP1, RMI2, RNF103, RNF113A, RNF122, RNF170, RNF19A, RNF19B, RNF24, RNF44, RNLS, RNMT, RNPEPL1, ROBO2, ROPN1B, RORA, RORB, RPS6KA2, RRAGA, RSPH3, RTL8A, RTL8C, RTN2, RXRG, S100A10, S100A2, S100A3, S100A4, SAMD10, SAMD4A, SAMD9, SAMTOR, SAP30, SARAF, SAT1, SC5D, SCARB1, SCD, SCGB1D2, SCML4, SDC3, SDC4, SDCBP, SEC14L1, SEC61G, SEL1L3, SELENBP1, SELENOH, SEMA6A, SEMA7A, SEPTIN10, SEPTIN6, SERF2, SERGEF, SERINC1, SERINC2, SERINC3, SERPINB6, SERPINB9, SERPINE2, SERPINF1, SEZ6L2, SFXN3, SGCD, SGSH, SH3BP4, SH3PXD2A, SHFL, SHMT2, SIGLEC15, SLAMF9, SLC12A7, SLC15A4, SLC16A4, SLC19A2, SLC1A1, SLC1A4, SLC25A1, SLC25A36, SLC25A42, SLC25A48, SLC26A11, SLC28A3, SLC2A1, SLC2A3, SLC2A6, SLC30A3, SLC41A3, SLC44A2, SLC5A10, SLC6A17, SLC6A6, SLC7A1, SLC8A2, SLCO5A1, SLFN5, SMIM14, SMIM19, SMS, SNAP25, SNCB, SNTA1, SNX25, SPAG4, SPATA20, SPEF2, SPESP1, SPRY1, SPSB3, SPTA1, SQLE, SREBF1, SREBF2, ST3GAL1, ST3GAL6, ST6GAL1, STARD4, STC1, STING1, STON1, STXBP1, SULT1C2, SUMF2, SUN1, SUSD6, SWAP70, SYDE1, SYNJ1, SYT5, SYTL2, TANC1, TBC1D2, TBC1D9B, TBXAS1, TCAF2, TCEA2, TCN2, TDRD3, TDRD7, TENT5C, TEPSIN, TESK2, TFEB, TFPI, TFRC, TGFBR1, TIAM2, TKFC, TLE6, TM4SF19, TM7SF2, TMC8, TMCC3, TMEM121B, TMEM129, TMEM132A, TMEM134, TMEM141, TMEM145, TMEM151B, TMEM219, TMEM45A, TMEM53, TMEM59, TMEM74B, TMEM8B, TMOD1, TMSB10, TNFRSF13C, TNIP1, TNNT1, TNS1, TOM1, TOM1L2, TOMM20, TP53, TP53INP1, TP53INP2, TPBGL, TPD52, TPI1, TRAPPC6A, TRIB2, TRIM2, TRIM63, TRIOBP, TRO, TRPM1, TRPT1, TSC22D3, TSKU, TSPAN10, TSPAN14, TSPAN17, TSPAN3, TSPAN31, TSPYL2, TSPYL4, TST, TTC3, TTC8, TUBA1A, TULP3, TXNIP, TXNRD3, UBALD1, UBALD2, UBAP1L, UBASH3B, UBE2O, UBXN6, UPK1A, UPP1, USE1, USP44, USP49, VASN, VAT1, VEGFA, VIM, VKORC1, VLDLR, VPS51, WBP2, WDR37, WDR45, WDR54, WSB1, XPNPEP1, XRN1, YPEL1, YPEL2, YPEL3, YPEL4, YPEL5, ZC3H12A, ZC4H2, ZCCHC17, ZDBF2, ZDHHC24, ZDHHC4, ZER1, ZFYVE1, ZFYVE16, ZMYM2, ZNF114, ZNF160, ZNF284, ZNF292, ZNF350, ZNF358, ZNF395, ZNF419, ZNF470, ZNF501, ZNF516, ZNF548, ZNF557, ZNF580, ZNF624, ZNF688, ZNF749, ZNF76, ZNF772, ZNF773, ZNF880, ZP1, ZSWIM5
Column: 44319_2025_651_MOESM5_ESM.xlsx-501-MEL_Up-external_gene_name

Genes (606): AATF, ABCF2, ACADVL, ADISSP, ADNP, AEN, AIFM2, AIMP1, AIMP2, AK6, ALG6, ALKBH2, ALYREF, AMIGO2, AMMECR1, ANAPC7, ANKRD50, ANKRD52, AP4B1, ARG2, ARHGAP11A, ARMC6, ASB4, ASF1A, ATAD3A, ATAD3B, ATF5, ATP23, ATP5MC1, ATP6V0E2, ATR, ATXN7L2, AUNIP, AUP1, AURKA, AVEN, B3GAT1, B4GALNT1, BAG2, BAK1, BAMBI, BAZ1A, BAZ1B, BCL2L12, BCS1L, BDH1, BEND3, BEND6, BID, BIN3, BLMH, BMP6, BNIP1, BOD1, BOP1, BRD9, BRIX1, BRMS1, BRPF3, BYSL, C12orf43, C1orf198, CAB39L, CACHD1, CACYBP, CAD, CADPS2, CCDC66, CCDC86, CCDC97, CCN3, CCNB1, CCND3, CCNQ, CCT3, CCT5, CCT6A, CDC20, CDCA3, CDK5RAP1, CDR2, CDR2L, CENPM, CENPN, CENPO, CFAP298, CHAC2, CHN1, CHORDC1, CHST6, CIBAR1, CISD1, CIZ1, CLASRP, CLIC1, CLSPN, CMSS1, COA7, CPT1A, CRELD2, CRLF3, CSK, CTCF, CTPS1, CTU2, CUEDC1, CUTC, CYCS, CYREN, DCAF13, DCPS, DCTPP1, DDIAS, DDX10, DDX11, DDX21, DDX39A, DDX3X, DDX54, DDX56, DGKG, DGKH, DHDDS, DHX29, DHX37, DIS3L, DLC1, DMWD, DNAJA1, DNAJA3, DNAJB11, DNAJC2, DNM3, DOHH, DOLK, DOLPP1, DPAGT1, DPH2, DRC8, DSCC1, EBNA1BP2, ECSIT, EEF1E1, EEF2KMT, EIF2B3, EIF3J, EIF5, ELAC2, ELMO2, ELOVL1, EMG1, EML2, ENG, FAH, FAM124A, FAM241A, FAM3C, FAM81A, FANCE, FARSB, FASTKD1, FASTKD2, FHOD1, FIGN, FIRRM, FKBPL, FLRT2, FOCAD, FOXC1, FPGS, FRMD5, FUBP1, GABRB3, GALNT7, GAN, GAR1, GAS2L1, GCLM, GEMIN5, GEMIN6, GINS1, GIT1, GLRX2, GMPPB, GNAL, GNB1L, GNG11, GOLIM4, GPATCH4, GPD1L, GPN1, GRWD1, GSPT1, GSR, GTF2H2, GTPBP3, GYG1, HAUS2, HAUS3, HAUS7, HEATR1, HEY2, HGH1, HMGN2, HMOX1, HSP90AA1, HSP90AB1, HSPA14, HSPA1B, HSPA8, HSPD1, HSPE1, HSPH1, HUWE1, HYAL2, HYOU1, ID1, ID3, IDE, IDH3A, IER5, IFRD2, IGDCC3, IGFN1, IL24, IL27RA, ILF2, IMP4, INF2, INO80, INTS15, IPO4, IPO5, IPO7, IQCE, ISOC2, ITGA6, ITPR1, ITPRIP, JPT1, JTB, KAT2A, KDM1B, KEAP1, KIAA1549, KIF26B, KIF5B, KIRREL1, KITLG, KPNA4, KPNB1, KYNU, LARS2, LDLRAP1, LFNG, LIG3, LIMK1, LMNB1, LMO4, LOC102724159, LPAR3, LRRC59, LRRK2, LRRN3, LSM10, LSM2, LTBR, LUC7L, LYAR, LYN, LYPD1, LYRM7, LYSMD2, MAGOHB, MANEAL, MAP1A, MAP1B, MCOLN2, MCTS1, MDN1, ME2, MEN1, METTL1, METTL21A, METTL3, MGST1, MICAL2, MID1, MIIP, MKI67, MLLT11, MMP16, MND1, MOCOS, MON1A, MPDU1, MPHOSPH6, MPHOSPH9, MRM1, MRPL1, MRPL11, MRPL12, MRPL15, MRPL19, MRPL21, MRPL24, MRPL27, MRPL3, MRPL46, MRPL47, MRPL52, MRPL58, MRPL9, MRPS10, MRPS12, MRPS26, MRPS28, MRPS5, MRTO4, MSTO1, MTHFD1, MTX3, MYBBP1A, MYBL2, MYLK3, MYO19, NAA15, NAA25, NACC1, NALF2, NBEAL2, NCLN, NCS1, NDC1, NDOR1, NDUFAF2, NDUFAF4, NDUFAF5, NECAB3, NECTIN3, NEFL, NKD1, NLE1, NOC4L, NOL11, NOL12, NOL6, NOL9, NOLC1, NOM1, NOP16, NOP2, NOP58, NOP9, NOTCH1, NPM3, NQO1, NR2F1, NSMAF, NSUN5, NTHL1, NTMT1, NUDT4, NUFIP1, NVL, NXPE3, OAF, OGG1, ONECUT2, OSBPL6, OSGIN1, OTUD6B, P2RX5, PA2G4, PAK1IP1, PALS2, PCDH1, PDCD2, PDE7B, PDRG1, PDSS1, PEX6, PFDN6, PGAM5, PHF19, PIF1, PIGF, PIMREG, PITHD1, PITPNM1, PLAGL2, PLK4, PLPP2, PNO1, PNP, POC1A, POLG, POLR1A, POLR1G, POLR3B, POLR3E, POLR3K, POLRMT, POP1, POP5, POP7, POPDC1, POPDC3, PPA1, PPAN, PPARGC1B, PPID, PPIL1, PPP1R14B, PPP2R1B, PPP4R3A, PPRC1, PRDX1, PRDX6, PRPS1, PRRC2C, PSMB9, PSMC1, PSMC3IP, PSMC6, PSMD1, PSMD12, PSMD14, PSMD3, PSME3, PSME4, PSMG1, PUM3, PUS1, QSER1, QTRT1, QTRT2, RAB15, RAB23, RAB3C, RAB5IF, RABEPK, RALGAPA1, RANBP1, RANGRF, RAP1GAP2, RBM19, RBM28, RCC1, RDH13, RFC5, RIDA, RIN1, RIOK1, RIOX1, RIOX2, ROR1, RPL36A, RPP40, RPRML, RPS19BP1, RPS26, RRM2, RRP12, RRP1B, RRP7A, RRP8, RRP9, RRS1, RSAD1, RTN4IP1, RUSC1, RUVBL1, RWDD1, RXYLT1, SAAL1, SACS, SCLY, SDF2L1, SEMA3D, SERTAD4, SFXN4, SFXN5, SH3BGRL2, SHISA2, SHLD2, SHROOM3, SHTN1, SIK2, SLC19A1, SLC1A3, SLC25A12, SLC25A17, SLC25A19, SLC25A32, SLC27A4, SLC2A8, SLC35F2, SLC43A1, SLC43A2, SLC5A6, SLC7A2, SLF2, SMYD5, SNAPC5, SNPH, SOCS2, SPC24, SPR, SRFBP1, SRM, ST6GALNAC4, STAG1, STEAP1, STIP1, STOML2, STYXL1, SUGT1, SUPT3H, SYNE2, SYNPO2, SYT14, TACO1, TAF9B, TAP2, TARBP2, TASOR2, TBX2, TCOF1, TCP1, TEAD4, TEDC2, TEX15, TEX19, TEX261, THADA, THAP1, THAP4, THUMPD1, TIMCC, TIMM44, TIMM8A, TIPIN, TMA7B, TMC6, TMED5, TMEM120A, TMEM120B, TMEM126A, TMEM126B, TMEM37, TMPO, TNFRSF1A, TNFRSF21, TOMM40, TOMM40L, TRAPPC10, TRIM16, TRMT61A, TSEN54, TSHZ2, TSLIG3A, TTC27, TTC4, TTLL12, TUBA1C, TUBB6, TUBGCP4, TXNRD1, U2SURP, UBTF, UMPS, UNKL, URB2, USB1, USP13, USP53, UST, UTP14A, UTP15, UTP20, VGF, VKORC1L1, WDR12, WDR4, WDR5, WDR62, WNT10B, WWC1, XRCC2, YARS2, ZBTB2, ZBTB20, ZC3H15, ZDHHC14, ZFHX4, ZFTA, ZIC1, ZIC5, ZNF142, ZNF219, ZNF234, ZNF385C, ZNF593, ZNF771, ZNHIT6
Column: 44319_2025_651_MOESM5_ESM.xlsx-501-MEL_Down-ensembl_gene_id

Genes (606): AATF, ABCF2, ACADVL, ADISSP, ADNP, AEN, AIFM2, AIMP1, AIMP2, AK6, ALG6, ALKBH2, ALYREF, AMIGO2, AMMECR1, ANAPC7, ANKRD50, ANKRD52, AP4B1, ARG2, ARHGAP11A, ARMC6, ASB4, ASF1A, ATAD3A, ATAD3B, ATF5, ATP23, ATP5MC1, ATP6V0E2, ATR, ATXN7L2, AUNIP, AUP1, AURKA, AVEN, B3GAT1, B4GALNT1, BAG2, BAK1, BAMBI, BAZ1A, BAZ1B, BCL2L12, BCS1L, BDH1, BEND3, BEND6, BID, BIN3, BLMH, BMP6, BNIP1, BOD1, BOP1, BRD9, BRIX1, BRMS1, BRPF3, BYSL, C12orf43, C1orf198, CAB39L, CACHD1, CACYBP, CAD, CADPS2, CCDC66, CCDC86, CCDC97, CCN3, CCNB1, CCND3, CCNQ, CCT3, CCT5, CCT6A, CDC20, CDCA3, CDK5RAP1, CDR2, CDR2L, CENPM, CENPN, CENPO, CFAP298, CHAC2, CHN1, CHORDC1, CHST6, CIBAR1, CISD1, CIZ1, CLASRP, CLIC1, CLSPN, CMSS1, COA7, CPT1A, CRELD2, CRLF3, CSK, CTCF, CTPS1, CTU2, CUEDC1, CUTC, CYCS, CYREN, DCAF13, DCPS, DCTPP1, DDIAS, DDX10, DDX11, DDX21, DDX39A, DDX3X, DDX54, DDX56, DGKG, DGKH, DHDDS, DHX29, DHX37, DIS3L, DLC1, DMWD, DNAJA1, DNAJA3, DNAJB11, DNAJC2, DNM3, DOHH, DOLK, DOLPP1, DPAGT1, DPH2, DRC8, DSCC1, EBNA1BP2, ECSIT, EEF1E1, EEF2KMT, EIF2B3, EIF3J, EIF5, ELAC2, ELMO2, ELOVL1, EMG1, EML2, ENG, FAH, FAM124A, FAM241A, FAM3C, FAM81A, FANCE, FARSB, FASTKD1, FASTKD2, FHOD1, FIGN, FIRRM, FKBPL, FLRT2, FOCAD, FOXC1, FPGS, FRMD5, FUBP1, GABRB3, GALNT7, GAN, GAR1, GAS2L1, GCLM, GEMIN5, GEMIN6, GINS1, GIT1, GLRX2, GMPPB, GNAL, GNB1L, GNG11, GOLIM4, GPATCH4, GPD1L, GPN1, GRWD1, GSPT1, GSR, GTF2H2, GTPBP3, GYG1, HAUS2, HAUS3, HAUS7, HEATR1, HEY2, HGH1, HMGN2, HMOX1, HSP90AA1, HSP90AB1, HSPA14, HSPA1B, HSPA8, HSPD1, HSPE1, HSPH1, HUWE1, HYAL2, HYOU1, ID1, ID3, IDE, IDH3A, IER5, IFRD2, IGDCC3, IGFN1, IL24, IL27RA, ILF2, IMP4, INF2, INO80, INTS15, IPO4, IPO5, IPO7, IQCE, ISOC2, ITGA6, ITPR1, ITPRIP, JPT1, JTB, KAT2A, KDM1B, KEAP1, KIAA1549, KIF26B, KIF5B, KIRREL1, KITLG, KPNA4, KPNB1, KYNU, LARS2, LDLRAP1, LFNG, LIG3, LIMK1, LMNB1, LMO4, LPAR3, LRRC59, LRRK2, LRRN3, LSM10, LSM2, LTBR, LUC7L, LYAR, LYN, LYPD1, LYRM7, LYSMD2, MAGOHB, MANEAL, MAP1A, MAP1B, MCOLN2, MCTS1, MDN1, ME2, MEN1, METTL1, METTL21A, METTL3, MGST1, MICAL2, MID1, MIIP, MKI67, MLLT11, MMP16, MND1, MOCOS, MON1A, MPDU1, MPHOSPH6, MPHOSPH9, MRM1, MRPL1, MRPL11, MRPL12, MRPL15, MRPL19, MRPL21, MRPL24, MRPL27, MRPL3, MRPL46, MRPL47, MRPL52, MRPL58, MRPL9, MRPS10, MRPS12, MRPS26, MRPS28, MRPS5, MRTO4, MSTO1, MT-ND3, MT-ND6, MTHFD1, MTX3, MYBBP1A, MYBL2, MYLK3, MYO19, NAA15, NAA25, NACC1, NALF2, NBEAL2, NCLN, NCS1, NDC1, NDOR1, NDUFAF2, NDUFAF4, NDUFAF5, NECAB3, NECTIN3, NEFL, NKD1, NLE1, NOC4L, NOL11, NOL12, NOL6, NOL9, NOLC1, NOM1, NOP16, NOP2, NOP58, NOP9, NOTCH1, NPM3, NQO1, NR2F1, NSMAF, NSUN5, NTHL1, NTMT1, NUDT4, NUFIP1, NVL, NXPE3, OAF, OGG1, ONECUT2, OSBPL6, OSGIN1, OTUD6B, P2RX5, PA2G4, PAK1IP1, PALS2, PCDH1, PDCD2, PDE7B, PDRG1, PDSS1, PEX6, PFDN6, PGAM5, PHF19, PIF1, PIGF, PIMREG, PITHD1, PITPNM1, PLAGL2, PLK4, PLPP2, PNO1, PNP, POC1A, POLG, POLR1A, POLR1G, POLR3B, POLR3E, POLR3K, POLRMT, POP1, POP5, POP7, POPDC1, POPDC3, PPA1, PPAN, PPARGC1B, PPID, PPIL1, PPP1R14B, PPP2R1B, PPP4R3A, PPRC1, PRDX1, PRDX6, PRPS1, PRRC2C, PSMB9, PSMC1, PSMC3IP, PSMC6, PSMD1, PSMD12, PSMD14, PSMD3, PSME3, PSME4, PSMG1, PUM3, PUS1, QSER1, QTRT1, QTRT2, RAB15, RAB23, RAB3C, RAB5IF, RABEPK, RALGAPA1, RANBP1, RANGRF, RAP1GAP2, RBM19, RBM28, RCC1, RDH13, RFC5, RIDA, RIN1, RIOK1, RIOX1, RIOX2, ROR1, RPL36A, RPP40, RPRML, RPS19BP1, RPS26, RRM2, RRP12, RRP1B, RRP7A, RRP8, RRP9, RRS1, RSAD1, RTN4IP1, RUSC1, RUVBL1, RWDD1, RXYLT1, SAAL1, SACS, SCLY, SDF2L1, SEMA3D, SERTAD4, SFXN4, SFXN5, SH3BGRL2, SHISA2, SHLD2, SHROOM3, SHTN1, SIK2, SLC19A1, SLC1A3, SLC25A12, SLC25A17, SLC25A19, SLC25A32, SLC27A4, SLC2A8, SLC35F2, SLC43A1, SLC43A2, SLC5A6, SLC7A2, SLF2, SMYD5, SNAPC5, SNPH, SOCS2, SPC24, SPR, SRFBP1, SRM, ST6GALNAC4, STAG1, STEAP1, STIP1, STOML2, STYXL1, SUGT1, SUPT3H, SYNE2, SYNPO2, SYT14, TACO1, TAF9B, TAP2, TARBP2, TASOR2, TBX2, TCOF1, TCP1, TEAD4, TEDC2, TEX15, TEX19, TEX261, THADA, THAP1, THAP4, THUMPD1, TIMCC, TIMM44, TIMM8A, TIPIN, TMC6, TMED5, TMEM120A, TMEM120B, TMEM126A, TMEM126B, TMEM37, TMPO, TNFRSF1A, TNFRSF21, TOMM40, TOMM40L, TRAPPC10, TRIM16, TRMT61A, TSEN54, TSHZ2, TSLIG3A, TTC27, TTC4, TTLL12, TUBA1C, TUBB6, TUBGCP4, TXNRD1, U2SURP, UBTF, UMPS, UNKL, URB2, USB1, USP13, USP53, UST, UTP14A, UTP15, UTP20, VGF, VKORC1L1, WDR12, WDR4, WDR5, WDR62, WNT10B, WWC1, XRCC2, YARS2, ZBTB2, ZBTB20, ZC3H15, ZDHHC14, ZFHX4, ZFTA, ZIC1, ZIC5, ZNF142, ZNF219, ZNF234, ZNF385C, ZNF593, ZNF771, ZNHIT6
Column: 44319_2025_651_MOESM5_ESM.xlsx-501-MEL_Down-external_gene_name

Genes (429): ABCA2, ABTB2, ADAMTS13, ADAMTS17, ADAMTS2, ADAMTS20, ADAMTSL2, ADGRF4, ADGRV1, ADM, AFAP1L1, AHRR, AK4, AK7, AMPD3, ANGPTL4, ANKRD37, ANKZF1, AOC3, APBA1, APCDD1L, APLN, APLP1, AQP1, AQP10, ARHGEF37, ARID3A, ARK2C, ARL10, ARLN, ARMC12, ARRDC4, ASIC3, ATG9B, ATP2B3, ATP8B3, B3GNT7, B4GALNT4, BAIAP2L2, BAIAP3, BCAN, BCL2L2-PABPN1, BCL6, BFSP1, BHLHE40, BHLHE41, BICDL2, BMF, BNIP3, BNIP3L, BOK, BRSK2, BTBD19, BTG1, C10orf90, C1QL1, C1QL3, C1RL, C2orf72, C4orf50, C8orf58, CA12, CA9, CABP1, CABP7, CALCOCO1, CAPN12, CARD14, CASKIN1, CBLN3, CCDC110, CCDC33, CCDC9B, CCNG2, CD7, CEND1, CEP250, CFAP251, CFAP410, CFAP44, CFAP96, CHRM4, CHRNB1, CIART, CLCNKA, CLK1, CNIH2, CNNM1, COL11A2, COL16A1, COL27A1, COL4A6, COL7A1, COL9A3, COX20, COX4I2, COXFA4L2, CPOX, CREBRF, CRH, CROCC2, CSPG5, CSRP2, CUBN, CXCR4, CYB5D2, CYP11A1, CYP1A1, DARS1, DDC, DDIT4, DDR1, DENND2A, DENND6B, DEPTOR, DGKI, DIPK2A, DLK1, DNAI1, DNASE1L1, DNHD1, DOC2A, DOK3, DPCD, DPY19L2, DPYSL4, DRGX, DUOX1, DYSF, EDN3, EFNA3, EGFL7, EGLN1, EGLN3, ELAVL3, EML2, ENO1, ENO2, EPB41L4B, EPHA4, EPHB1, EPS8L2, ERBB3, ERO1A, FAM117B, FAM162A, FAM167A, FAM219A, FAM227A, FANK1, FBXL8, FFAR2, FGL1, FHIP1A, FOXO3, FTCD, FZD5, GAL3ST4, GALNT18, GBE1, GIPR, GNA14, GOLGA6L9, GOLGA8A, GPI, GPR153, GPR155, GPR35, GPR83, GPRC5C, GPX3, GSDMB, GSN, GTF2IRD2B, H2BC18, H3C6, HES7, HGFAC, HIC1, HIF1A, HIF3A, HK2, HMCN2, HPGD, HR, HSF4, HSPA12B, HSPB7, HTR1E, HYAL3, IDI1, IDS, IGSF9, IL2RB, IL3RA, INHA, INSIG1, INSIG2, IQCN, ITGA2B, KCNC3, KCNE4, KCNJ6, KCNQ1, KDM3A, KDM4B, KDM4C, KDM5B, KDM6B, KDM7A, KIFC2, KLF10, KLF11, KLHL24, L1CAM, LAG3, LBH, LDHA, LECT2, LINGO1, LIPG, LMNTD2, LMO1, LNPK, LOC112694756, LOX, LOXHD1, LOXL3, LRP1, LRRC39, LRRC71, LSP1, MAFF, MAP2K1, MAP3K15, MAP6, MAST1, MFSD12, MLLT3, MNMIP1, MNT, MPI, MROH5, MST1, MUC1, MXI1, MYH15, MYLK4, MYO15B, MYO1E, MYOD1, NALCN, NARF, NCKIPSD, NDRG1, NEDD4L, NFATC4, NHLH1, NOL3, NOTUM, NOX3, NPIPB6, NRG3, NRN1, NRXN1, NUDT18, NXPH4, OBSCN, OSMR, OXSR1, P2RY11, P4HA1, P4HA2, PBXIP1, PCDH10, PCDH17, PCSK4, PCSK6, PCYT1B, PDK1, PDZD7, PECAM1, PFKFB3, PFKFB4, PFKP, PGAM1, PGK1, PGM1, PIEZO1, PIGA, PKM, PLCXD1, PLD5, PLIN2, PLOD1, PLOD2, PLXNA3, PLXNA4, PNCK, PNLIPRP1, PNMA2, PNRC1, POFUT4, PPARGC1A, PPFIA4, PPM1N, PPP1R13L, PPP1R3C, PPP1R3G, PRLHR, PRR36, PRUNE2, PSD, PTCH2, PTER, PTGS2, PTP4A3, PYGM, RAB33A, RAB3A, RASD2, RASSF4, RASSF7, RBPJ, RCOR2, RD3, RGS4, RHOU, RIMKLA, RLF, RNF122, RNF207, RNF208, RNF24, RRAGD, RSPH9, RUNX3, SAMD14, SAMTOR, SBK1, SCARB1, SDK2, SEC31B, SELPLG, SEMA4B, SEMA5B, SEMA6D, SERPINB1, SERPINB8, SERPINB9, SFXN3, SH2D4B, SH3TC2, SLC16A3, SLC18A1, SLC25A36, SLC25A45, SLC26A6, SLC29A4, SLC2A1, SLC2A3, SLC35F3, SLC49A3, SLC6A16, SLC6A8, SMIM3, SNAPC1, SPAG4, SPTBN4, SRMS, SSC5D, STAG3, STC1, STC2, STK32A, SUSD2, SYNPO, SYP, SYT17, SYT7, SYTL3, TACR2, TAF9B, TBX6, TCAF2, TCAP, TCP11L2, TET1, TFR2, TGFBI, TH, THBD, TIPARP, TLE2, TLE6, TMEM130, TMEM145, TMEM151A, TMEM255A, TMEM45A, TNFRSF25, TNIP1, TNNT1, TNNT2, TPI1, TPM2, TTLL9, TXNIP, UCN2, UNC13A, VEGFA, VLDLR, WDR54, WDR86, WSB1, YJEFN3, YPEL3, ZBTB1, ZC3HAV1L, ZDBF2, ZDHHC11, ZMAT1, ZNF160, ZNF292, ZNF395, ZNF469, ZNF470, ZNF525, ZSWIM5
Column: 44319_2025_651_MOESM5_ESM.xlsx-SKNAS_Up-ensembl_gene_id

Genes (430): ABCA2, ABTB2, ADAMTS13, ADAMTS17, ADAMTS2, ADAMTS20, ADAMTSL2, ADGRF4, ADGRV1, ADM, AFAP1L1, AHRR, AK4, AK7, AMPD3, ANGPTL4, ANKRD37, ANKZF1, AOC3, APBA1, APCDD1L, APLN, APLP1, AQP1, AQP10, ARHGEF37, ARID3A, ARK2C, ARL10, ARLN, ARMC12, ARRDC4, ASIC3, ATG9B, ATP2B3, ATP8B3, B3GNT7, B4GALNT4, BAIAP2L2, BAIAP3, BCAN, BCL2L2-PABPN1, BCL6, BFSP1, BHLHE40, BHLHE41, BICDL2, BMF, BNIP3, BNIP3L, BOK, BRSK2, BTBD19, BTG1, C10orf90, C1QL1, C1QL3, C1RL, C2orf72, C4orf50, C8orf58, CA12, CA9, CABP1, CABP7, CALCOCO1, CAPN12, CARD14, CASKIN1, CBLN3, CCDC110, CCDC33, CCDC9B, CCNG2, CD7, CEND1, CEP250, CFAP251, CFAP410, CFAP44, CFAP96, CHRM4, CHRNB1, CIART, CLCNKA, CLK1, CNIH2, CNNM1, COL11A2, COL16A1, COL27A1, COL4A6, COL7A1, COL9A3, COX20, COX4I2, COXFA4L2, CPOX, CREBRF, CRH, CROCC2, CSPG5, CSRP2, CUBN, CXCR4, CYB5D2, CYP11A1, CYP1A1, DARS1, DDC, DDIT4, DDR1, DENND2A, DENND6B, DEPTOR, DGKI, DIPK2A, DLK1, DNAI1, DNASE1L1, DNHD1, DOC2A, DOK3, DPCD, DPY19L2, DPYSL4, DRGX, DUOX1, DYSF, EDN3, EFNA3, EGFL7, EGLN1, EGLN3, ELAVL3, EML2, ENO1, ENO2, EPB41L4B, EPHA4, EPHB1, EPS8L2, ERBB3, ERO1A, FAM117B, FAM162A, FAM167A, FAM219A, FAM227A, FANK1, FBXL8, FFAR2, FGL1, FHIP1A, FOXO3, FTCD, FZD5, GAL3ST4, GALNT18, GBE1, GIPR, GNA14, GOLGA6L9, GOLGA8A, GPI, GPR153, GPR155, GPR35, GPR83, GPRC5C, GPX3, GSDMB, GSN, GTF2IRD2B, H2BC18, H3C6, HES7, HGFAC, HIC1, HIF1A, HIF3A, HK2, HMCN2, HPGD, HR, HSF4, HSPA12B, HSPB7, HTR1E, HYAL3, IDI1, IDS, IGSF9, IL2RB, IL3RA, INHA, INSIG1, INSIG2, IQCN, ITGA2B, KCNC3, KCNE4, KCNJ6, KCNQ1, KDM3A, KDM4B, KDM4C, KDM5B, KDM6B, KDM7A, KIFC2, KLF10, KLF11, KLHL24, L1CAM, LAG3, LBH, LDHA, LECT2, LINGO1, LIPG, LMNTD2, LMO1, LNPK, LOX, LOXHD1, LOXL3, LRP1, LRRC39, LRRC71, LSP1, MAFF, MAP2K1, MAP3K15, MAP6, MAST1, MFSD12, MLLT3, MNMIP1, MNT, MPI, MROH5, MST1, MUC1, MXI1, MYH15, MYLK4, MYO15B, MYO1E, MYOD1, NALCN, NARF, NCKIPSD, NDRG1, NEDD4L, NFATC4, NHLH1, NOL3, NOTUM, NOX3, NPEPL1, NPIPB6, NRG3, NRN1, NRXN1, NUDT18, NXPH4, OBSCN, OSMR, OXSR1, P2RY11, P4HA1, P4HA2, PBXIP1, PCDH10, PCDH17, PCSK4, PCSK6, PCYT1B, PDK1, PDZD7, PECAM1, PFKFB3, PFKFB4, PFKP, PGAM1, PGK1, PGM1, PIEZO1, PIGA, PKM, PLCXD1, PLD5, PLIN2, PLOD1, PLOD2, PLXNA3, PLXNA4, PNCK, PNLIPRP1, PNMA2, PNRC1, POFUT4, PPARGC1A, PPFIA4, PPM1N, PPP1R13L, PPP1R3C, PPP1R3G, PRLHR, PRR36, PRUNE2, PSD, PTCH2, PTER, PTGS2, PTP4A3, PYGM, RAB33A, RAB3A, RASD2, RASSF4, RASSF7, RBPJ, RCOR2, RD3, RGS4, RHOU, RIMKLA, RLF, RNF122, RNF207, RNF208, RNF24, RRAGD, RSPH9, RUNX3, SAMD14, SAMTOR, SBK1, SCARB1, SDK2, SEC31B, SELPLG, SEMA4B, SEMA5B, SEMA6D, SERPINB1, SERPINB8, SERPINB9, SFXN3, SH2D4B, SH3TC2, SLC16A3, SLC18A1, SLC25A36, SLC25A45, SLC26A6, SLC29A4, SLC2A1, SLC2A3, SLC35F3, SLC49A3, SLC6A16, SLC6A8, SMIM3, SNAPC1, SPAG4, SPTBN4, SRMS, SSC5D, STAG3, STC1, STC2, STK32A, SULT1A4, SUSD2, SYNPO, SYP, SYT17, SYT7, SYTL3, TACR2, TAF9B, TBX6, TCAF2, TCAP, TCP11L2, TET1, TFR2, TGFBI, TH, THBD, TIPARP, TLE2, TLE6, TMEM130, TMEM145, TMEM151A, TMEM255A, TMEM45A, TNFRSF25, TNIP1, TNNT1, TNNT2, TPI1, TPM2, TTLL9, TXNIP, UCN2, UNC13A, VEGFA, VLDLR, WDR54, WDR86, WSB1, YJEFN3, YPEL3, ZBTB1, ZC3HAV1L, ZDBF2, ZDHHC11, ZMAT1, ZNF160, ZNF292, ZNF395, ZNF469, ZNF470, ZNF525, ZSWIM5
Column: 44319_2025_651_MOESM5_ESM.xlsx-SKNAS_Up-external_gene_name

Genes (77): ACSS1, AEN, AVEN, BOP1, CAD, CDR2, CMSS1, CNDP2, COBLL1, CSF1, CTU2, DHRS3, DPF1, FABP5, FANCE, FARSB, G6PD, GCAT, GCLM, GJA1, GK, GYG1, HGH1, HMOX1, HSPA1B, KIF21B, KLF15, LIG3, ME1, MIIP, MLKL, MSX1, MTHFD1, NCEH1, NKX6-1, NOL6, NPM3, NQO1, OXCT1, OXNAD1, PEMT, PLA2G4A, POLR1G, POLR3G, POP1, PPARGC1B, PPM1K, PRADC1, RARB, RPIA, RPP40, RRP7A, RRP9, RXYLT1, SAMHD1, SCFD2, SERTM1, SFXN2, SLC25A15, SLC25A19, SLC25A33, SLC27A4, SLC35D4, SLC48A1, SMIM29, SNAPC5, SRM, STAT5A, TACC1, TEAD4, TMEM117, TOR3A, TRAM1L1, USP18, VARS1, WDR5B, YARS1
Column: 44319_2025_651_MOESM5_ESM.xlsx-SKNAS_Down-ensembl_gene_id; 44319_2025_651_MOESM5_ESM.xlsx-SKNAS_Down-external_gene_name

Paper: PMC12852801 (part 11 of 11)
